Paper: PMC5195895
Source: Rummagene, which extracts columns of genes from supplementary tables. Genes are given as human symbols even where the study used another organism, and not in the table's order.

Column: v1.xml-Table_2-Unnamed_0
Genes (9): BGLAP, GAPDH, RUNX2, TRPV1, TRPV2, TRPV3, TRPV4, TRPV5, TRPV6
